Paper: PMC6715699
Source: Rummagene, which extracts columns of genes from supplementary tables. Genes are given as human symbols even where the study used another organism, and not in the table's order.

Column: 41467_2019_11785_MOESM4_ESM.xlsx-CSL_KD-Genes_differentially_expressed_upon_CSL_silencing
Caption: address the role of the above complex, we first tested whether Ku70, Ku80, and UPF**1**  Supplementary Data 1
Genes (827): PODXL, SNRPD3, PRKG2, CFDP1, DCUN1D5, RAB30, COX6B1, WNT5A, FOXM1, SNTA1, KIF18B, SLC6A9, SLC7A11, LYNX1, COG6, FAM168A, PDK1, MRPL1, H1-2, KDELR2, CDKN2C, NDST1, SEMA3A, SPC24, OLFM1, MTPN, RMI2, SDK2, NCR3LG1, MAPK8IP1, SHANK3, ALDH1B1, WEE1, DIAPH3, KIF14, SMC2, TYMS, LOXL3, ASPH, MCUR1, C5orf24, LMO4, FAP, TK1, GAD1, STXBP6, FGFRL1, MSC, CSTPP1, CEP295NL, MAGED4, MTM1, SERPINB7, ZNF512B, TTLL3, H2BC21, NCAPG2, RTN4, PRC1, PRUNE2, TNC, SYT15, SF3A1, CDC20, PITHD1, TNFAIP2, GORASP1, AMIGO2, PER2, H3-3B, STEAP3, SGPP1, KIFC1, DPF1, TMEM263, PPP1CB, BCL2L2-PABPN1, LYPD6, SOCS2, COL5A1, CACNA2D1, BTBD9, CTHRC1, TMED2, PIK3IP1, RAP2C, SPAG5, COL12A1, INPP5A, CBX7, P4HA3, C1D, STRN3, GRAMD1B, TCF20, DEPDC1, STARD4, HSBP1, STAT1, RCN1, CKLF, VPS4B, KCNE4, INHBB, DCLK2, DLGAP5, RBPJ, CYBRD1, ECE1, KNL1, PTTG1, FN3KRP, OXSR1, JAM2, RBMS3, OLFML2B, TP53I11, BCAS3, C2, LTK, ACER3, NTN4, ALDH18A1, HDAC5, TMEM134, PSG1, PALS1, SLC38A5, VEGFA, MKI67, INHBA, CRMP1, CHM, ADIRF, HSPA6, PTBP3, ATP10A, DLG1, RHOB, TGFBI, NEU1, RABIF, FRMD6, SNURF, TCIM, SDC2, KLF2, PHGDH, RPL15, C12orf57, GFRA1, CLSPN, SGCD, SOD3, CEMIP, MYBL2, PANX1, RMDN1, LRRC17, ADAMTSL1, EIF3J, COL1A1, ASF1A, THBS1, FBXO21, CD74, GNE, GLMP, CARD9, THRA, IER3, SMIM10, BRIP1, COL3A1, CTBS, ATP2B4, LRATD1, SRPRA, RNF167, HSPA1B, R3HDM4, LRRC4, SV2A, GMCL1, BTBD19, TMX3, RAPGEF1, GBA1, MTMR6, FNDC10, NPTXR, RAET1G, MIOS, IGDCC4, GTSE1, DPYSL2, XXYLT1, CDKN2B, THUMPD1, CDC42EP3, TGFB1, SPARC, BIRC5, MTMR2, HIBCH, XAF1, SLC6A6, BTG2, OXTR, NUDT4, TMED7, DNASE1, PTPN14, GARS1, GALNT15, COL6A3, MAP1LC3A, CRYAB, PDHX, MLLT11, SSR3, CHN1, ASPHD1, TNFRSF10D, PPP1R35, PGAM1, GGCT, KLHL21, H4C8, SLC27A1, SEC13, UBXN2A, ITGB2, SPDL1, IL13RA2, KLF7, RFX2, FARSB, SCAMP1, C6orf62, BUD13, DPH3, SNX24, TTC39B, MFSD2A, STK26, RCHY1, SLC6A17, GRN, ADGRD1, SUMF1, AHNAK2, TFPI, NFASC, GNG2, KLHDC8B, RAB6A, FLNC, RUSC1, TMEM243, ZWINT, AP4E1, API5, RAB27A, NIPSNAP2, DCBLD1, ADRA1D, TACC3, SNX29, ALDH1L2, NUDT15, ENO2, KDELR3, RPL22L1, MED14, GPR180, TMEM167A, RENBP, AURKB, TAB2, S1PR3, TRO, PARP9, COL4A1, PSG11, H2BC11, SHMT2, LDHA, FAM180A, GNPDA1, STC1, TRIM59, SIKE1, LMNB1, STX2, MTURN, CNN2, KAZN, CEBPD, NDUFB5, PCED1B, KIAA1549, ARPC5, PRAF2, DDIT4, CHAC1, SPRY2, XBP1, ERAP2, TNS1, P2RX6, BMI1, VAMP7, GNS, SMC4, CEP55, TSLIG3A, SPTBN4, ENTPD5, IKBIP, RAC1, PLEKHA1, SELENOT, ANKRD29, CCNYL1, HNRNPD, ZFYVE26, MAGI2, WFDC1, CDK2AP1, COX4I1, LRP5, EMB, IER3IP1, PSORS1C1, TMEM47, MAP9, MAPKAP1, SKIL, ERO1A, STX3, DCLK1, ITGA1, TXNDC17, RPGRIP1L, NUF2, TRIM5, TNFRSF11B, POLR2D, MTSS1, NDRG4, CCDC136, HS2ST1, USP11, P2RX4, TOP2A, VPS4A, TPM1, RRM2, PRR5L, MELTF, FTO, LRRC40, PLSCR1, GCAT, CHIC1, BMP1, PPP1R15A, EFCAB14, SKIC3, BUB3, NEO1, PIMREG, INSYN1, BAHD1, ACTA2, BEX3, TMEM9B, PSG5, IFITM2, NUAK1, RDH5, TRIP13, TUFT1, SRA1, FGFR1OP2, XPOT, ANP32E, KIF4A, NMD3, PCK2, SRD5A1, BAZ1A, EDEM2, HINT2, ABHD5, FYTTD1, ADGRA3, CCDC47, NUDT4B, C1orf52, MPZ, LRRC2, GNG12, APLP2, GPC1, MMP15, PIK3R1, STAT6, PIGX, DCK, COTL1, ZNF639, NRG1, NAP1L3, FIG4, CKB, TSPYL2, PYGL, GAB2, KCNJ12, TNFRSF21, KLF13, COL5A3, PHACTR2, ARL6IP1, ARMCX3, ITGA3, MAD2L1, ATP11A, TPX2, IGFBP3, CXCL6, SLC9A7, DGCR6, TVP23B, METTL9, AP5Z1, CBS, CSRP1, SDC3, UBE2C, PIK3C2B, NNMT, RP2, KCNC4, PLCD3, RALA, GALNT11, SPOCD1, MTHFD2, SLC25A23, SLC43A1, EGFL7, ANLN, ELN, PXYLP1, CDC23, SPEG, TFRC, SLC4A8, SYNE3, CPED1, PYCR1, DTD2, FAM20C, ZFTA, PODXL2, IQSEC1, SLC1A4, NDFIP2, MCM7, SLC8A1, MAGI1, PEDS1, BPGM, TIPRL, DONSON, SCG5, SLC46A3, HSPA2, GDF11, GOLM2, GALNT7, CEBPG, MOB4, ALG8, AHNAK, COL6A1, BUB1, LOXL2, PLOD2, RNF13, KIF20B, OSTC, CES4A, FOSL1, SHQ1, CDCA3, MMP17, IFNGR2, SIAH2, PRR11, WDR62, KIF20A, C3orf38, COL11A1, KLHL28, TBX2, NAT14, EIF2D, TEF, HDGFL3, TIMP3, MSX1, NPAS2, TMED5, GHDC, HMGN4, CSF1, DERL1, RARRES2, HDHD2, REEP3, SMARCA1, TRANK1, UBE2D2, SLC35D2, HEPH, CRLS1, SELENOP, SLC41A2, TOM1L1, CISD2, PCLAF, ARLN, SLC1A5, METTL15, MED19, CCNB2, GMFB, DNAJC15, RAB5A, PFDN6, SLC12A7, MAGED4B, SPHK1, RBBP7, ENO1, EIF2AK2, GIGYF1, PID1, PSAT1, MAGED2, FIBIN, TMEM204, AGFG1, CMBL, ABHD10, GBP1, TRIQK, FERMT2, DIRAS3, SUMF2, PGPEP1, DYRK2, CCNB1, CASP3, SFXN1, POU2F2, CMTM4, LBR, BACE1, DNAH1, RNF122, C11orf96, CBX1, CNPY4, PLD6, DAP, PRDX6, SNAPIN, HBS1L, GPX8, MAN2B2, ITGB3BP, KIAA0319L, EIF2S3, SLC25A29, DHRS2, HABP4, BCAP29, SCO1, ALDH1A3, SLC31A1, DIO2, CLINT1, RNF150, SOS2, TIMM23B, HMGB1, GOPC, MGAT4B, YIPF5, ELF2, HOXA11, PDE7B, SHCBP1, PLAC9, FOXC1, CCDC8, ADRA2A, YIF1A, TPGS1, EIF4EBP1, AK4, HRNR, MFSD8, SLFN11, PODNL1, FAM131A, ATG2A, CSRP2, MBNL1, YIF1B, LURAP1L, UGCG, PBK, HEG1, SEC23A, STAT5A, SMCR8, PARP2, H6PD, PRPH2, DUSP22, KPNA2, UBE2E1, SYTL2, GOLGA7, DEGS1, PLEKHM1, GNG10, PLA2G4B, HMGN1, ADAMTS4, PSG4, MNMIP1, POLR1F, PLEKHM2, GPRIN1, DNAJC25, ASNS, DEPDC7, DZIP1L, PHLPP1, PLA2G4C, ADAM9, F10, KRT19, MTFR1, CYB561A3, CDC50A, YAP1, SMPD1, NAPG, CTSD, RFC4, CBX3, DHFR, GNB4, FYCO1, GPR176, ECHDC3, POSTN, PDCL, PKMYT1, LIMS1, NUDCD1, ADM2, ASF1B, ADAMTS7, HMGN2, CDK2, WHRN, CPA4, RBAK, PGRMC2, TMEM187, PAWR, NNT, COMP, LPIN2, CCNA2, PPARG, SEC61B, SKA1, BBS9, NRAS, PNRC2, PPME1, PHLPP2, GPBP1L1, VMP1, TNKS2, SLC17A9, MED10, SSH3, SLC26A2, NUSAP1, TMED3, LMAN1, NR2F1, F3, MAML3, ARNT2, HPRT1, LPIN1, S1PR2, ETFA, EPRS1, GASK1B, WARS1, MCRIP2, NPAS1, EOGT, TSKU, NEIL1, TMOD3, IL6, EPSTI1, TSPO, STARD3NL, ARPP19, EVA1A, BCAT1, SLC39A14, C1QTNF5, PALLD, DTX4, NEK10, ADRA2C, STARD10, SH3RF3, PNPLA7, GNPNAT1, TMEM192, GRIP2, ARL5A, SLC38A1, TDG, GALNS, AASDHPPT, BTF3L4, CHD1L, IGF2R, RPL7L1, ZHX3, TMPO, THBD, ILF2, LPGAT1, RBM34, MAEA, CTSF, LRRC3, JADE2, TP53INP2, IL7R, DNASE1L1, RAB9A, ST3GAL5, MAGEH1, PPARA, ADAM19, ASPM, HMMR, HMGB2, HIPK2, STAP2, KANK4, COL4A2, TTC3, MAP4K4, ZBTB18, CGNL1, FKBP14, PRKAR1A, ARL3, CLDND1, UBTD2, EPG5, NEGR1, TGFBR1, LHFPL6, TMEM229B, ATG16L2, GRK5, FANCC, KIF11, TROAP, NOCT, CD2AP, PSRC1, SH2D5, CHST15, CPZ, VDAC1, CABLES1, TNFSF4, HAPLN3, SELENOI, LMCD1, SNX8, ALCAM, COL8A1, SPR, ADGRL1, ME2, APOL6, LYPLA1, GOLT1B, TEX2, PLK1, TMX1, HAS2, HIF1A

Column: 41467_2019_11785_MOESM4_ESM.xlsx-CSL_KD-Unnamed_1
Caption: address the role of the above complex, we first tested whether Ku70, Ku80, and UPF**1**  Supplementary Data 1
Genes (835): ITGA3, SRPRA, PODXL, CES4A, GOPC, PALS1, MAGI2, BAHD1, TK1, KIFC1, H1-2, HSPA6, MPZ, PHLPP1, ECHDC3, MNMIP1, KCNJ12, FGFRL1, SELENOP, MSC, COG6, TCF20, PARP2, MAGED4, BBS9, CASTOR2, GRN, CGNL1, STK26, GLMP, SLC25A23, LMO4, COL1A1, DCLK2, XXYLT1, RARRES2, SHQ1, CCDC47, BUD13, DCLK1, LRRC3, PEDS1, PDCL, PALLD, OLFM1, DIRAS3, PGRMC2, GALNT7, PTBP3, TMEM243, TRIM59, CSRP2, CCDC136, SPRY2, RFC4, RTN4, CRMP1, STARD3NL, CHD1L, LIMS1, NDST1, TIPRL, ADRA2C, PIGX, EMB, XBP1, WDR62, COL4A1, SLFN11, COL11A1, METTL15, BPGM, LIMS3, TTC39B, SNTA1, CEMIP, SLC6A6, MMP15, DPYSL2, ACTA2, UBE2E1, PLEKHM1, GPR176, LRP5, VPS4A, ANLN, PBK, NR2F1, SNX8, BCAP29, HBS1L, CABLES1, PIK3IP1, THUMPD1, NPTXR, NDUFB5, COL5A1, PSRC1, IFNGR2, VPS4B, TNKS2, STX3, PGPEP1, SUMF2, LMCD1, SLC46A3, MYBL2, PPP1R15A, SOCS2, PXYLP1, CBX1, ARL3, LYPLA1, MLLT11, PRKG2, THBD, CNN2, CASP3, PRUNE2, EIF2D, STX2, PANX1, HDAC5, SIAH2, ACER3, RBMS3, CRYAB, ASPH, PDK1, ELF2, FTO, SMPD1, KIF14, VEGFA, HIPK2, WHRN, CBX7, CCNB2, NAT14, GNG2, OXTR, TMEM134, KPNA2, MT-ND2, IL7R, S1PR2, POLR1F, AP4E1, INHBB, MELTF, NUDT15, C2, DPH3, CPZ, ITGB3BP, C1orf52, GAD1, PKMYT1, ATP11A, CKB, DTD2, PTPN14, MAEA, SH2D5, PLOD2, KLHDC8B, TIMM23, MTM1, SSH3, PIK3C2B, ARPP19, RAP2C, CTHRC1, KIAA1549, LPGAT1, CLDND1, COL12A1, TNS1, DHFR, SF3A1, TMX1, HSPA1B, PCK2, SPARC, BAZ1A, STC1, ARPC5, POU2F2, MAGEH1, CDKN2B, PPME1, TOM1L1, TMEM167A, TNFAIP2, PDE7B, SNX24, SERPINB7, DGCR6, GBA1, TMEM263, RNF13, DAP, MAPK8IP1, SMC4, PRC1, DNAJC15, SH3RF3, RAB6A, PIK3R1, SPEG, PFDN6, STEAP3, SPTBN4, TP53INP2, GOLM2, SMC2, TMOD3, UBXN2A, CHST15, UBE2D2, PARP9, ADAM19, FLNC, ALDH1B1, ZWINT, DONSON, KIAA0319L, HMGB1, RAB9A, RAET1G, MTHFD2, SELENOI, DIO2, LYNX1, PLD6, ITGB2, P4HA3, TYMS, EPSTI1, GIGYF1, SGCD, CYBRD1, CRLS1, MTSS1, ABHD5, DYRK2, RABIF, NTN4, LRATD1, FNDC10, ENTPD5, SLC4A8, GPBP1L1, KIF4A, MOB4, AGFG1, LURAP1L, SLC6A17, TNFRSF11B, P2RX6, H2AC18, PAWR, ERO1A, SCAMP1, ZBTB18, KIF20A, SMCR8, SRA1, IGDCC4, SLC1A5, LBR, UBE2C, AP5Z1, SHMT2, KLF7, ADGRA3, APLP2, TPGS1, GORASP1, PLAC9, DCUN1D5, SLC1A4, SLC12A7, H2BC11, XPOT, TMEM229B, AK4, GNB4, BTG2, PID1, NUF2, FRMD6, ENO2, MFSD8, DLG1, BTF3L4, SIKE1, APOL6, GALNS, LTK, MAP9, SFXN1, BMP1, CSF1, PCLAF, MTFR1, CD74, TRO, CCNB1, BTBD19, MED10, TVP23B, NDFIP2, COX6B1, HMGB2, HAPLN3, NUAK1, RRM2, HSBP1, ME2, PRDX6, CHAC1, SMIM10, SSR3, KDELR2, SLC26A2, RPL7L1, CBS, MCRIP2, COL6A1, CHIC1, ZNF512B, CHM, HEPH, CYB561A3, SOD3, AURKB, ATG2A, PPARA, GRAMD1B, TGFB1, CCDC8, UGCG, ADAMTSL1, INHBA, SLC38A1, NRAS, CTSD, SEC23A, RAPGEF1, MBNL1, PCED1B, TMEM9B, FAM180A, TTLL3, NCAPG2, STARD10, SOS2, SLC25A29, AASDHPPT, MCUR1, XAF1, NEGR1, BACE1, PNRC2, SPAG5, FAM168A, EIF2S3, GNS, NEK10, TSKU, F10, KLHL28, LHFPL6, AHNAK, DTX4, CDC50A, ANKRD29, GNE, ASPM, COX4I1, TMEM187, PRKAR1A, JADE2, DIAPH3, SYT15, HIBCH, EFCAB14, RNF150, SLC31A1, PLA2G4C, NIPSNAP2, CDC23, INPP5A, RBM34, PHGDH, R3HDM4, PRPH2, IER3, ASF1A, EIF2AK2, GGCT, LDHA, RCHY1, PRR11, PSAT1, GOLT1B, CKLF, SGPP1, C1D, KLF2, BMI1, SRD5A1, METTL9, HS2ST1, HSPA2, HDGFL3, MAN2B2, ALDH1A3, ST3GAL5, TMEM47, FERMT2, LRRC40, BIRC5, FIG4, RNF167, SPOCD1, ENO1, EGFL7, TRIQK, KIF18B, RPL22L1, CDC20, AHNAK2, FBXO21, SEMA3A, GPR180, SLC35D2, YIF1B, CCNA2, NFASC, MMP17, HOXA11, SPC24, SLC38A5, PHACTR2, GCAT, ADRA1D, VDAC1, MRPL1, CDKN2C, GBP1, RBBP7, STXBP6, ATP10A, ITGA1, H3-3B, CMTM4, STAT5A, POSTN, ALDH18A1, PHLPP2, TXNDC17, TROAP, BUB3, H2BC21, GMFB, NUDT4B, C12orf57, RFX2, OLFML2B, KANK4, DDIT4, GNPNAT1, BEX3, SKIC3, ALDH1L2, GFRA1, BCAT1, ASNS, IL6, RAC1, MAP1LC3A, TMPO, WEE1, PLEKHM2, PTTG1, ARL6IP1, ASPHD1, WFDC1, CDC42EP3, TRANK1, PPP1R35, OXSR1, C6orf62, OSTC, CLINT1, GRIP2, DEPDC1, RBAK, RAB27A, COL3A1, EVA1A, RUSC1, HMGN2, EDEM2, KIF20B, TACC3, DUSP22, TFRC, ADAM9, SEC13, CACNA2D1, MCM7, PRR5L, CD2AP, RPGRIP1L, DPF1, LPIN2, TDG, TPM1, SPR, MTMR6, PPARG, ATG16L2, GTSE1, C11orf96, PGAM1, RAB5A, COL5A3, SNRPD3, TEF, TNFRSF10D, ARMCX3, CEP55, DCK, NPAS1, JAM2, HMGN4, PSG11, DNAJC25, GAB2, PODXL2, EIF4EBP1, TSPO, STAT6, TNFSF4, HPRT1, SLC7A11, MKI67, TMED3, NUDT4, SLC27A1, SCG5, EPG5, TIMP3, RMI2, CMBL, AMIGO2, NOCT, GRK5, TRIM5, KIF11, HINT2, NUDCD1, ADAMTS7, ABHD10, KCNE4, PLEKHA1, WARS1, YIPF5, SKIL, TIMM23B, WNT5A, HNRNPD, HIF1A, ADGRL1, MARCKS, MED19, TGFBI, MSX1, KAZN, CFDP1, ARNT2, CISD2, BUB1, IER3IP1, ADRA2A, IGF2R, HMMR, NAP1L3, VMP1, FOXC1, GMCL1, PYGL, SCO1, PLCD3, TMED7, MAML3, MTMR2, KNL1, PSG4, CSRP1, ASF1B, SNX29, IFITM2, MFSD2A, SELENOT, NNMT, NUSAP1, HRNR, SDK2, PPP1CB, NPAS2, TMEM204, KLHL21, H2AC19, IL13RA2, FN3KRP, GPX8, RNF122, CHN1, SLC43A1, ECE1, H4C8, ILF2, ATP2B4, ANP32E, TMX3, COTL1, ARLN, DEPDC7, SLC9A7, SPDL1, CSTPP1, STAT1, GPRIN1, DLGAP5, FOXM1, SDC2, NEO1, TTC3, SPHK1, ELN, CDK2AP1, IQSEC1, CPED1, FAM131A, PIMREG, HDHD2, TSLIG3A, SMARCA1, FYTTD1, PER2, CEBPG, FIBIN, TNFRSF21, GOLGA7, KCNC4, MAGED2, TGFBR1, NEU1, SYNE3, COMP, RCN1, VAMP7, IGFBP3, TMED5, SLC41A2, TBX2, KDELR3, LOXL2, SNAPIN, PRAF2, SLC39A14, MAGI1, TNC, PSORS1C1, CNPY4, PODNL1, HABP4, SLC8A1, ALCAM, COL4A2, RPL15, H6PD, COL8A1, RAB30, ZFYVE26, DHRS2, TRIP13, COL6A3, PYCR1, ADIRF, SV2A, GNG10, RBPJ, MED14, PDHX, DNASE1L1, BTBD9, BRIP1, SHCBP1, FAP, CTSF, C1QTNF5, KLF13, C3orf38, MIOS, RENBP, BCAS3, CBX3, NNT, LPIN1, USP11, FYCO1, HAS2, CLSPN, REEP3, MAP4K4, THBS1, ZNF639, YAP1, LRRC17, DEGS1, SUMF1, YIF1A, DCBLD1, PLSCR1, TEX2, DNAH1, STAP2, THRA, CEBPD, TSPYL2, LMAN1, FAM20C, PRAG1, ERAP2, MGAT4B, POLR2D, ADGRD1, ADM2, SHANK3, UBTD2, TMED2, MAPKAP1, TP53I11, FARSB, FGFR1OP2, LYPD6, FOSL1, LOXL3, TAB2, API5, ACBD6, LRRC2, NDRG4, PNPLA7, PLA2G4B, IKBIP, SNURF, TMEM192, TCIM, MAD2L1, NRG1, LMNB1, FANCC, STRN3, SLC6A9, NEIL1, CPA4, TFPI, KRT19, FKBP14, SEC61B, SLC17A9, DNASE1, NCR3LG1, INSYN1, GHDC, RMDN1, ZFTA, ZHX3, PALM2AKAP2, ALG8, MTURN, P2RX4, ARL5A, RALA, MAGED4B, RHOB, ADAMTS4, PSG1, NAPG, HMGN1, CTBS, F3, GNG12, PLK1, CDCA3, TOP2A, CXCL6, GPC1, GDF11, C5orf24, SKA1, NMD3, CCNYL1, CDK2, EPRS1, SDC3, GALNT15, PSG5, GNPDA1, TPX2, EOGT, MTPN, PITHD1, S1PR3, DZIP1L, DERL1, CARD9, STARD4, GASK1B, HEG1, RP2, TUFT1, BCL2L2-PABPN1, GALNT11, LRRC4, SYTL2, RDH5, EIF3J, ETFA

Column: 41467_2019_11785_MOESM14_ESM.xlsx-Fig_S1b-AK
Caption: and ChIP-seq data for this study are deposited in GEO with the accession codes GSE**1**  Source Data
Genes (5): AK8, AK7, ADK, AK6, AK9
